Paper: PMC7837115
Gene lists read by software from the paper's tables and supplementary files (Rummagene). Names were converted to human gene symbols, whatever the organism studied; row order is not kept.

Column: mmc2.xlsx-Selective_Hits-Unnamed_1
Caption: (Figure 3C). Of the 1,753 proteins identified in at least 3 of 4 experiments (**Table S1**)  Table S1. SILAC-Based Quantitative Proteomics Analyses, Related to Figure 3SILAC-based quantitative proteomic analyses shows nearly 2,000 neuronal proteins that do not show significant changes in turnover after ATG5 depletion (first tab) and a selection of proteins that exhibited a reduced degradation rate (second tab)
Genes (9): CALR, RTN4, TECR, CALU, SACM1L, VAMP7, VAPA, RTN1, RTN3
